Gene lists read by software from the paper's tables and supplementary files (Rummagene). Names were converted to human gene symbols, whatever the organism studied; row order is not kept.

Genes (184): ACLY, ACO1, ACTBL2, ACTR2, ACTR3, AIMP1, AIMP2, ANPEP, AP2B1, ARFRP1, ARPC4, ARPC4-TTLL3, ASS1, ATP6V0A1, ATP6V0E2, BFAR, CAD, CANX, CAP1, CC2D1B, CCNB3, CCT3, CCT4, CCT5, CCT6A, CCT6B, CCT7, CDK11A, CLEC1A, CLTC, CNP, COPA, CORO1A, CPD, CPNE1, CYFIP1, DARS1, DDB1, DDX17, DDX21, DDX3X, DHX9, DKC1, DNAJA1, DNAJC13, DYNC1H1, EEF2, EFTUD2, EHD4, EIF3A, EIF5A2, ESYT1, FASN, FDFT1, FHL1, FLII, FLNA, GC, GCN1, GPT, H1-2, H1-5, HABP2, HNRNPA1, HNRNPF, HNRNPH1, HNRNPM, HNRNPR, HSP90AB1, HSPA8, HSPA9, HSPB1, HYOU1, IARS1, KPNA2, KPNB1, LMNB1, LPL, MACROH2A1, MCM5, MCM7, MMP14, MSN, MVP, MYADM, MYH10, MYH9, MYO1F, MYO1G, NAP1L4, NCKAP1L, NMT1, NUCLEOLIN, P4HB, PAAF1, PABPC1, PABPN1, PARP1, PCBP1, PCDHGA7, PDCD6IP, PDCD7, PFKP, PFN1, PHGDH, PKM, PKN1, POLR2B, PPIA, PPP2R1A, PPP2R3B, PRDX3, PRKDC, PRPF8, PSMB1, PSMC3, PSMD11, PSMD3, PSMD7, PTPRC, PYGL, RAB11A, RAB5C, RAB7A, RAB8A, RAC2, RACK1, RALY, RAP1B, RARS1, RCC2, RHOA, RNH1, RPL13, RPL18A, RPL24, RPL3, RPL7A, RPL7L1, RPN1, RPS8, RTCA, RUVBL1, RUVBL2, SAR1A, SEMA7A, SERPINC1, SERPINH1, SLC25A6, SLC2A1, SLC4A10, SNRNP200, SNUPN, SRSF3, SSRP1, SYNCRIP, TBCD, TCP1, TEKT1, TEP1, TFRC, TIMP3, TLN1, TNIP1, TNPO1, TNPO3, TOP2B, TPI1, TPM2, TTLL10, TUBA1A, TUBA1C, TUBB, TUBB1, TUBB3, TUBG1, UBA1, UPF1, USP14, WARS1, WASHC5, XPO5, XPOT, XRCC5
Column: 1742-4690-9-65.nxml--Gene_Namec
Caption: all viral cores included the members which are likely involved in viral replication (Table **3**)  Previously discovered viral proteins with a known role in HIV-1 ReplicationaRCC2DDX3XDDX17DDX21DHX9HNRNPA1HNRNPFHNRNPH1HNRNPMHNRNPRUPF1ACTBL2TUBA1ATUBA1CTUBBTUBB3TUBB1TUBG1DYNC1H1ACTR3TNPO3KPNA2TNPO1KPNB1XPO5CLTCRAB5CRAB7ARAB8ARAB11APDCD6IPTNIP1HSPA8HSPA9PPIA

Genes (35): ACTBL2, ACTR3, CLTC, DDX17, DDX21, DDX3X, DHX9, DYNC1H1, HNRNPA1, HNRNPF, HNRNPH1, HNRNPM, HNRNPR, HSPA8, HSPA9, KPNA2, KPNB1, PDCD6IP, PPIA, RAB11A, RAB5C, RAB7A, RAB8A, RCC2, TNIP1, TNPO1, TNPO3, TUBA1A, TUBA1C, TUBB, TUBB1, TUBB3, TUBG1, UPF1, XPO5
Column: 1742-4690-9-65.nxml--Unnamed_1

Genes (108): AARS1, ACTB, ACTR10, APRT, ARF1, ATIC, CAP1, CCT2, CCT3, CCT6A, CCT6B, CCT7, CFL1, CLIC1, CLTC, CNP, CORO1A, DDX3X, DHX9, EEF1A1, EEF1G, EEF2, EIF3A, EIF3E, ESD, FASN, GAPDH, HNRNPD, HNRNPDL, HNRNPK, HNRNPL, HSP90AA1, HSP90B1, JAKMIP2, LCK, LCP1, MCM6, MCM7, MDC1, MTHFD1, MUTYH, MYH11, MYL6, NAP1L1, NONO, NPM1, PCNA, PFN1, PHGDH, PPA1, PPIA, PPP1R2, PPP2R2B, PRKAR1A, PRKDC, PRPF8, PSMC4, PSMD2, RAB28, RAC2, RACK1, RAN, RAP1A, RHOA, RPA2, RPL10, RPL10A, RPL15, RPL17, RPL18, RPL26, RPL3, RPL4, RPL5, RPL6, RPL7, RPL7A, RPLP1, RPLP2, RPS14, RPS16, RPS2, RPS23, RPS4X, RPS9, SKIC8, SLC39A9, SND1, SNRNP200, SRSF3, TKT, TPP2, TUBA1A, TUBA1C, TUBA8, TUBAL3, TUBB, TUBB1, TUBB3, TUBB4B, UBA1, UBA2, UNG, VARS2, VPS28, VPS4B, XRCC5, XRCC6
Column: 1742-4690-9-65-S1.xls-Sheet1-Unnamed_1
Caption: our data with published results of the genome-wide analyses of cellular proteins involved in HIV-**1**  Additional file 1 Table S1: Overlapping and unique high scored cellular proteins within viral cores isolated from the virus produced by Sup-T1 cells infected with HIV-1 NL4-3 strain pseudotyped with MLV Env (blue symbols) or VSV-G (green symbols) envelope glycoproteins  Click here for file

Paper: PMC3432596
